Paper: PMC12622124
Source: Rummagene, which extracts columns of genes from supplementary tables. Genes are given as human symbols even where the study used another organism, and not in the table's order.

Column: nihpp-2025.09.09.25334938v2.nxml-Table_4-Unnamed_11
Genes (5): TAS2R5 CLEC5A SSBP1 MGAM TAS2R4
